Paper: PMC7498599 (part 2 of 24)
Source: Rummagene, which extracts columns of genes from supplementary tables. Genes are given as human symbols even where the study used another organism, and not in the table's order.

Column: 41467_2020_18508_MOESM11_ESM.xlsx-GV_CTCF-Unnamed_3
Caption: they translocate into the nucleus at the early 1-cell stage in mice39 and the 4-to-**8**  Supplementary Data 8
Genes (1505): ABCB7, ABCB8, ABCC1, ABCC5, ABCF1, ABHD14B, ABHD16A, ABL1, ABLIM3, ABO, ABR, ACBD4, ACBD5, ACBD6, ACOT12, ACOT8, ACOX2, ACOX3, ACP2, ACSF2, ACSS1, ACSS2, ACSS3, ACVR1B, ACVR1C, ADAD2, ADAMTS17, ADAMTS20, ADAMTSL3, ADCY8, ADGRB2, ADRA1B, ADRA2A, ADSS1, ADSS2, AFG3L2, AFMID, AGAP1, AGAP2, AGFG1, AGO1, AGRN, AHSA1, AIDA, AIMP2, AIRE, AKAP11, AKAP12, AKAP13, AKIRIN1, AKTIP, ALAD, ALG5, ALOX12B, ALPL, AMDHD1, AMMECR1, ANKRD13B, ANKRD31, ANKRD37, ANKRD50, ANKRD52, ANO5, ANTXR1, AP2M1, AP4B1, AP4M1, AP5B1, AP5Z1, APBB2, APC2, APIP, APLP2, APOB, APOO, AQP11, ARAP1, ARF6, ARHGAP21, ARHGAP29, ARHGEF16, ARHGEF25, ARHGEF3, ARHGEF40, ARHGEF9, ARID1B, ARL2, ARL8A, ARMC5, ARMC7, ARMCX3, ARMH4, ARRDC1, ARSD, ASAP2, ASB3, ASCL1, ASF1B, ATG13, ATOSB, ATP1A1, ATP5F1D, ATP8B3, ATXN7L3, AURKAIP1, B3GALT4, B3GAT2, B3GLCT, B3GNT2, B4GALNT1, B4GALNT4, B4GALT1, B4GALT2, B4GALT7, BAHD1, BAK1, BAMBI, BANP, BASP1, BATF, BAZ1A, BCAR1, BCAS1, BCAS2, BCAT2, BCL2L1, BCL2L11, BCL6, BCL6B, BCL7A, BCL7C, BCL9L, BEND7, BEST1, BET1L, BHLHE22, BHLHE23, BICC1, BICDL2, BIRC6, BMP1, BMPER, BNIP1, BOLA3, BRI3, BROX, BSND, BTBD3, BTRC, BUD23, BZW1, C11orf86, C14orf132, C19orf12, C1QBP, C1QC, C1QL3, C1QL4, C1QTNF1, C1orf105, C1orf198, C1orf52, C20orf141, C2CD5, C2orf72, C6orf120, C8orf82, C9orf50, CA11, CA13, CA2, CABLES2, CACNA1C, CACNB3, CADM1, CALM2, CAPN1, CAPN2, CAPN5, CARMIL1, CASKIN2, CAST, CASZ1, CATSPERD, CATSPERQ, CAV1, CAV2, CBL, CBLB, CBR1, CBX4, CBX8, CCDC126, CCDC142, CCDC166, CCDC174, CCDC183, CCDC42, CCDC43, CCDC59, CCDC78, CCDC85A, CCHCR1, CCIN, CCKAR, CCL16, CCNB1, CCNE2, CCSAP, CD164, CD164L2, CD1D, CD300LG, CD34, CD46, CD99, CDC37, CDC42, CDC42BPB, CDC42BPG, CDC50A, CDC73, CDCA7L, CDH15, CDH20, CDH6, CDHR4, CDK15, CDKN2AIP, CDNF, CDS1, CEACAM4, CENATAC, CENPN, CETN2, CFAP100, CFAP144, CFAP73, CFL1, CHD1L, CHMP4B, CHODL, CHORDC1, CHRNA7, CHST7, CHST9, CIB2, CIB3, CIMAP1B, CIMIP2B, CISH, CKS1B, CLCN6, CLDN4, CLDN6, CLEC19A, CLINT1, CLIP1, CLIP4, CLN8, CLTB, CLYBL, CMC2, CMTM4, CNKSR1, CNOT6L, CNOT7, CNTFR, COA7, COG7, COL15A1, COL1A2, COL4A3, COMMD1, COMTD1, COPS8, COQ10B, CORO2A, CORO2B, COX14, COX15, COXFA4L3, CPAMD8, CPEB1, CPEB2, CPNE1, CPSF1, CPXM2, CRHR2, CRYBB2, CRYBG3, CSE1L, CSF2RA, CSK, CST3, CST9L, CSTB, CTBP2, CTCFL, CTDSPL2, CTF1, CTNNBIP1, CWC15, CXCL12, CXorf58, CYBC1, CYFIP2, CYP1B1, CYP20A1, CYP7B1, DAAM2, DACT3, DALRD3, DCAF1, DCAF10, DCAF12L2, DCAF13, DCTD, DCUN1D1, DCXR, DDX23, DDX49, DDX51, DDX59, DEAF1, DEF8, DEFB1, DEFB136, DEGS2, DENND5A, DGKA, DGKI, DHRS3, DHRS7B, DHX30, DHX32, DIABLO, DIP2B, DIP2C, DISP3, DLL4, DMKN, DMXL2, DNAAF2, DNAH2, DNAJA4, DNAJB14, DNAJB2, DNAJC11, DNAJC14, DNAJC22, DNAJC30, DNASE2, DND1, DNM2, DNM3, DNMT3B, DNPEP, DNPH1, DNTTIP2, DOC2A, DOCK5, DOCK8, DPH1, DPP9, DPY19L1, DPYSL5, DRC11L, DRGX, DSCC1, DSEL, DSP, DTWD1, DUSP28, DVL2, DYRK3, ECHDC2, EDIL3, EDNRA, EEF1A2, EEPD1, EFHB, EHBP1L1, EIF1B, EIF2AK2, EIF2S2, EIF3G, EIF4E, ELAVL3, ELF4, ELF5, ELL3, ELOVL2, ELOVL5, EMC6, ENOX2, ENTPD6, EP300, EPC1, EPCAM, EPHA1, EPHA10, EPHA5, EPHB6, EPN2, EPRS1, ERC1, ERC2, ERLEC1, ERP44, ERRFI1, ESX1, ESYT2, EXD3, EXOSC8, EYA3, F2R, FAF2, FAM107A, FAM120B, FAM124A, FAM133B, FAM135B, FAM171A2, FAM199X, FAM219B, FAM228B, FAM229A, FAM241B, FAM3C, FAM43A, FANK1, FARP2, FARSA, FAT4, FAXC, FBXL19, FBXL5, FBXO11, FBXO25, FBXO27, FBXO30, FBXO33, FBXO34, FBXO4, FBXO41, FBXO7, FDFT1, FERD3L, FERMT3, FGD5, FGFR3, FGFR4, FHIP1A, FIBIN, FIG4, FIGLA, FIS1, FITM2, FKBP2, FKBP6, FLNB, FLOT1, FLOT2, FLT3LG, FNDC4, FOSL2, FOXA2, FOXA3, FOXE3, FOXRED1, FOXS1, FRMD5, FRMPD4, FSTL4, FUT4, FXR2, FYB2, FZD5, G3BP1, GAB1, GABARAP, GADD45B, GALNT14, GAMT, GAR1, GATA6, GATD1, GBA2, GBE1, GBP6, GBX2, GCG, GCNT2, GGNBP2, GGT7, GHR, GIT1, GLRX, GLTP, GLTPD2, GLUD1, GLUD2, GOLGA5, GOSR1, GPATCH1, GPD1L, GPR157, GPR3, GPR45, GRAMD1B, GRAMD1C, GRHL1, GRID2IP, GRIN3A, GRK5, GRN, GRPR, GSAP, GSDMD, GSE1, GSTM2, GSTM5, GTF2E1, GTF2I, GTF2IRD1, GYG2, H2BK1, H3-3A, HAGHL, HARBI1, HCAR1, HDAC11, HDHD5, HEMK2, HERPUD2, HES1, HES2, HES3, HGH1, HHIP, HIC1, HIGD1C, HINT3, HJURP, HLA-DOA, HMCN1, HMCN2, HMGN4, HNRNPH1, HNRNPLL, HNRNPUL2, HOOK2, HOXC10, HOXC4, HPCA, HPCAL1, HPS3, HS3ST1, HS3ST2, HS3ST3A1, HSD3B7, HSF2BP, HSP90AB1, HSPA1A, HSPA1B, HSPA1L, HSPB9, HUNK, HYAL2, HYI, ID1, ID3, IDE, IDH2, IER2, IER3, IFFO2, IFIH1, IFNGR1, IFT38, IFT43, IFT52, IFT74, IGBP1, IGFBP4, IGSF9, IHH, IKBIP, IL13, IL17REL, IL19, ILRUN, IMP4, INA, ING4, INHA, INHBB, INKA1, INPP5E, INSRR, INTS1, INVS, IPPK, IRF1, IRF5, ISCU, ITFG2, ITGA9, ITGAV, ITPRID2, IZUMO4, JPH1, JUNB, JUND, KARS1, KASH5, KAT2A, KAT6B, KATNBL1, KBTBD4, KCNAB3, KCNH4, KCNH5, KCNH8, KCNIP1, KCNIP3, KCNJ11, KCNJ3, KCNK12, KCNK15, KCNK9, KCNMB3, KCTD5, KDM1B, KDM6A, KDM7A, KHDRBS1, KHSRP, KIAA1549, KIAA1671, KIF18B, KIF22, KIF26A, KIF2B, KL, KLC3, KLHDC7B, KLHL12, KLHL13, KLHL2, KLHL29, KLHL30, KLHL42, KMT5A, KMT5C, KNL1, KPNA3, KPNA7, KRIT1, KRT80, KRTCAP2, LAD1, LARS2, LAT2, LATS1, LCA5L, LCN1, LIG3, LIMS2, LINGO1, LIPA, LIPJ, LMAN1, LMNB1, LONP1, LONRF3, LOXL4, LPCAT1, LPCAT4, LPGAT1, LPIN2, LPIN3, LRIG2, LRP4, LRRC24, LRRC45, LRRC46, LRRC71, LRRC8D, LRRFIP2, LRWD1, LSP1, LTBP1, LTBP2, LTBP4, LY6G6D, LYPD1, LYSMD1, LZTS2, MAB21L1, MACIR, MAD2L2, MADCAM1, MAEA, MAG, MAGEB2, MAP3K21, MAP4K5, MAP9, MAPK12, MAPKAPK3, MARCHF6, MARCKSL1, MARK3, MARVELD1, MAT2B, MATCAP1, MAZ, MC5R, MCEE, MCFD2, MCM7, MCPH1, MCUR1, MED13, MEGF10, MEIOC, MELTF, MERTK, MET, METTL25, MGRN1, MICALL2, MICU3, MIDN, MIEN1, MIF, MISP3, MKRN3, MLF2, MLKL, MLLT10, MLNR, MN1, MOB3A, MOCS2, MOGAT2, MPHOSPH10, MPPED2, MRAP, MRAP2, MREG, MRFAP1, MRFAP1L1, MRPL17, MRPL20, MRPL23, MRPL28, MRPL38, MRPL51, MRPL53, MRPS16, MRPS24, MSL1, MSL3, MSRB3, MTHFD1L, MTHFR, MTHFS, MTMR3, MTMR7, MUC1, MUS81, MUTYH, MYCN, MYH11, MYLK, MYO1B, MYO5B, NAA20, NAA25, NAA60, NAB1, NAMPT, NANOS1, NAP1L4, NARS1, NAT10, NCAPD2, NCAPG, NCDN, NCF1, NCOA5, NCOR1, NCR3, NCS1, NDC1, NDUFA6, NDUFAB1, NDUFAF3, NDUFAF4, NDUFB4, NDUFB7, NDUFS3, NECAB2, NECTIN2, NEFL, NEIL1, NEIL2, NEK8, NEO1, NES, NETO1, NEU1, NFE2, NFE2L2, NFKB2, NFKBIL1, NFU1, NFYC, NHEJ1, NHERF1, NHSL3, NICOL1, NIPAL1, NIPBL, NISCH, NKD2, NLRP6, NOA1, NOC4L, NOD1, NOG, NOL10, NOL11, NOMO1, NOMO2, NOMO3, NOP53, NPC1, NPR2, NPY1R, NQO2, NR1D1, NR5A2, NR6A1, NRAP, NRARP, NRDC, NRM, NRTN, NSDHL, NSFL1C, NSG1, NT5M, NTF4, NTM, NTMT1, NTN1, NTRK1, NUMBL, NUP133, NUP160, NXNL2, NYAP1, OAZ1, OBSL1, OCRL, OGFRL1, OLIG3, OR1S1, OR1S2, OR51B4, OR6B2, OR6B3, ORAI2, OTUD6A, OTULINL, OXTR, P2RX4, P3H2, P4HA2, P4HB, PACS1, PAFAH1B1, PAGR1, PAH, PAIP2B, PAK6, PAM16, PANK2, PAOX, PAPOLA, PAPOLG, PAPSS1, PAQR8, PAQR9, PARM1, PCBP3, PCDH1, PCDH10, PCGF3, PCGF5, PCIF1, PCP4, PCSK2, PCSK4, PCSK7, PCTP, PDCD2L, PDE10A, PDE2A, PDGFD, PDGFRL, PDHX, PDIA4, PDIA5, PDZD2, PDZD7, PDZD9, PEG3, PER3, PEX10, PFKFB3, PFKFB4, PFKM, PFN4, PHACTR3, PHC3, PHF19, PHF21A, PHGDH, PHKG1, PHLDA1, PHOX2B, PHTF2, PI4KB, PIGG, PIGL, PIGO, PIK3CA, PIK3R5, PIP4K2C, PJVK, PKIA, PKIB, PKN2, PLCB1, PLCD3, PLCL2, PLD2, PLEC, PLEKHA1, PLEKHA6, PLEKHB2, PLEKHG2, PLEKHG4, PLEKHH2, PLEKHH3, PLIN3, PLK2, PLK3, PLOD2, PLPP1, PLPP7, PLXNA2, PLXNB2, PM20D1, PMS2, PNMA8A, PNPLA2, POC1A, PODN, POLA1, POLDIP3, POLR2B, POLR2C, POM121L2, POP5, POPDC1, POU2F2, PPAN, PPAN-P2RY11, PPFIA3, PPFIA4, PPFIBP2, PPM1J, PPOX, PPP1R12A, PPP1R14A, PPP1R14D, PPP1R15B, PPP1R16B, PPP1R2, PPP1R2B, PPP1R37, PPP1R9B, PPP3CC, PPP4R3B, PPTC7, PRDM7, PRICKLE1, PRIM2, PRKCA, PRKCG, PRKCI, PRKRA, PROSER2, PRR15, PRRT4, PRSS12, PRSS41, PRSS48, PRSS57, PSMB9, PSMD1, PSMD6, PSMG3, PTBP3, PTCHD1, PTF1A, PTHLH, PTPN14, PTPN3, PTPRF, PTPRK, PUS7, PWP2, PXMP4, PYCARD, PYGB, PYGL, PYM1, QPCTL, QRICH2, QTRT1, R3HDML, RAB20, RAB26, RAB3A, RAB3GAP2, RAB3IP, RAB43, RABL3, RACK1, RAET1G, RAET1L, RAF1, RAI1, RANBP17, RANBP9, RAPGEF2, RAPGEF3, RAPGEFL1, RARG, RASEF, RASGRF1, RASGRP1, RASGRP2, RASIP1, RASL12, RAX, RBM12, RBM15B, RBM22, RBMS3, RBP7, RBPMS2, RCAN1, RCC2, RCSD1, RDM1, RECK, REEP3, REEP6, REL, REPIN1, RESF1, REST, REXO4, RFC4, RFX8, RGMB, RGP1, RHBG, RHOBTB1, RHOT2, RHPN1, RIC8A, RICTOR, RILPL1, RING1, RINT1, RIOX2, RIPPLY2, RIT1, RMDN1, RMND5B, RNASE4, RNF14, RNF141, RNF182, RNF19A, RNF213, RNF214, RNF215, RNF41, RNLS, RNPEPL1, RNPS1, ROPN1, ROPN1B, ROR2, RPL3, RPL7L1, RPP14, RPRM, RRAGD, RRP1, RRP12, RRP1B, RSBN1L, RSL24D1, RSPH1, RTN2, RTN4R, RUNX2, RUVBL1, S100B, SAAL1, SAFB, SAFB2, SALL1, SAMD11, SAMD4A, SAMD4B, SART3, SASH1, SCAF11, SCAMP2, SCARA5, SCCPDH, SCNM1, SCRT1, SCYL2, SDC2, SDHB, SEC23B, SELENOO, SEMA3B, SEMA3F, SEMA5A, SENP1, SERINC2, SERPINA7, SERTAD1, SERTAD3, SESTD1, SETX, SFT2D1, SFTPD, SGSM2, SH2D3A, SH3BGRL3, SH3GL1, SH3GL3, SH3GLB1, SHB, SHC1, SHKBP1, SHLD2, SIAH1, SIGIRR, SIMC1, SIX5, SKP1, SLC12A9, SLC16A11, SLC16A7, SLC1A2, SLC1A6, SLC22A11, SLC22A17, SLC22A23, SLC22A3, SLC25A13, SLC25A31, SLC25A35, SLC25A38, SLC2A11, SLC2A2, SLC30A3, SLC35B2, SLC35E2B, SLC35E4, SLC35H1, SLC36A4, SLC38A2, SLC41A2, SLC43A2, SLC4A8, SLC5A2, SLC5A5, SLC60A1, SLC6A6, SLC7A7, SMARCC2, SMIM13, SMOC2, SNRNP48, SNX10, SNX15, SNX19, SNX24, SNX29, SNX7, SNX8, SOCS1, SOCS2, SORBS3, SOS1, SOWAHB, SOX6, SOX7, SP3, SP5, SPAG4, SPATA18, SPATA24, SPATS2L, SPECC1, SPINT1, SPMAP2L, SPOCK1, SPOUT1, SPRED1, SPRED2, SPRY1, SPSB4, SRD5A3, SRFBP1, SRGAP1, SRPK2, SRPRA, SRPX, SRSF9, SSH2, SSNA1, ST20-MTHFS, STAG2, STAMBPL1, STAT6, STAU2, STIP1, STK39, STK40, STOX1, STOX2, STRBP, STRN, STX10, STXBP3, SULT1C4, SUPT16H, SUSD5, SYBU, SYNGR2, SYNM, SYS1, SYT2, TAC3, TAF1C, TAFA4, TAGAP, TANC1, TAP1, TARDBP, TATDN2, TAX1BP3, TBC1D20, TBC1D25, TBC1D30, TBX18, TBX20, TBX3, TCAF1, TCAIM, TCEAL2, TCEAL4, TCF19, TCL1B, TDRD7, TEF, TENT5A, TERF2IP, TEX19, TEX26, TEX264, TFRC, THBS1, THRB, THUMPD2, TIMM22, TIMM44, TIMP2, TIPARP, TK1, TKFC, TLCD1, TLL1, TLX1, TMA16, TMCC2, TMED9, TMEFF2, TMEM132A, TMEM134, TMEM141, TMEM165, TMEM168, TMEM179B, TMEM208, TMEM239, TMEM259, TMEM270, TMEM45B, TMEM50A, TMEM51, TMEM60, TMEM65, TMEM80, TMPO, TNFAIP3, TNFRSF12A, TNFSF12, TNFSF13B, TNNC1, TNNT3, TNPO3, TNS2, TOB2, TOM1L1, TOMM20L, TOMM22, TOMM40L, TOX3, TP53, TPBGL, TPMT, TPPP3, TPRG1L, TRABD, TRABD2B, TRAFD1, TRAM1, TRAPPC14, TRAPPC5, TRIL, TRIM13, TRIM21, TRIM24, TRIM28, TRIM34, TRIM36, TRIM37, TRIM46, TRIM6-TRIM34, TRIM8, TRIQK, TRMT44, TRNT1, TRPA1, TRPC4, TRPC4AP, TRPC6, TRPM2, TRPV2, TSC22D3, TSEN54, TSHR, TSLIG3C, TSPAN1, TSPAN17, TSPOAP1, TSR1, TSSK3, TSSK6, TSTD1, TTC29, TTC39A, TTC39B, TTC7A, TTC9C, TTI2, TTYH1, TUBA8, TYK2, TYMS, TYRO3, UACA, UBA3, UBASH3B, UBE2K, UBE2M, UBE2Q2, UBE2R2, UBE2V2, UBP1, UBR1, UBTD2, UCP2, UFSP1, UGCG, ULBP1, ULBP2, ULBP3, UNC13B, UNC5CL, UNCX, UQCC4, URGCP, USB1, USF1, USP27X, USP47, UTP6, VAMP5, VANGL1, VAV3, VCAN, VGLL2, VHL, VHLL, VIL1, VIPAS39, VIPR1, VMA22, VPS37A, VPS37D, VPS4A, VPS54, VPS9D1, WDFY2, WDR1, WDR26, WDR81, WDR82, WFDC10A, WFDC10B, WHRN, WNK2, WNT11, WRAP53, WWOX, XPNPEP1, XRN1, XXYLT1, YARS1, YARS2, YJEFN3, YJU2, YTHDC2, YWHAQ, ZBED2, ZBP1, ZBTB11, ZBTB18, ZBTB39, ZC3H10, ZC3H15, ZCCHC2, ZDHHC1, ZDHHC14, ZDHHC18, ZDHHC2, ZFAND1, ZFP92, ZFX, ZFY, ZKSCAN4, ZNF17, ZNF182, ZNF212, ZNF217, ZNF23, ZNF276, ZNF304, ZNF318, ZNF335, ZNF341, ZNF367, ZNF444, ZNF582, ZNF592, ZNF593, ZNF667, ZNF672, ZNF687, ZNF706, ZNF879, ZNHIT2, ZNRF2, ZPR1, ZSWIM3

Column: 41467_2020_18508_MOESM11_ESM.xlsx-GV_FIGLA-Unnamed_1
Caption: they translocate into the nucleus at the early 1-cell stage in mice39 and the 4-to-**8**  Supplementary Data 8
Genes (737): AAAS, AARSD1, ABCC5, ABCG2, ABHD15, ABL2, ABLIM1, ABR, ACADSB, ACE, ACLY, ACSL5, ACSS1, ACTA2, ADAM12, ADAMTS17, ADAMTS8, ADCK2, ADCY9, ADCYAP1R1, ADGRG6, ADH5, ADNP2, ADORA2B, ADPRS, AGXT2, AIFM3, AIG1, AK4, AKIRIN2, ALG3, ALKBH7, ALPK2, ALPL, AMACR, AMIGO1, ANXA3, ANXA7, ANXA8L1, AP1S1, AP2B1, AP2M1, AP3M2, AP4M1, API5, APOBEC1, AQP4, ARF3, ARHGAP5, ARHGEF38, ARIH1, ARL2, ARL4A, ARL8B, ARL9, ARMC6, ARMC7, ARSI, AS3MT, ASTL, ASXL2, ATAD3A, ATAT1, ATG16L2, ATP10D, ATP11A, ATP13A5, ATP5MC2, ATP6V1G2, AURKAIP1, AVL9, AVPR1B, AZGP1, B4GALNT4, B4GALT3, B4GALT7, BACE2, BACH1, BAG2, BAG3, BANF2, BANK1, BARX2, BCO1, BLTP3A, BNC2, BOLL, BRAF, BST1, BTBD16, BUB1B, C17orf100, C1QBP, C1QL3, C1RL, C1S, CABP5, CACNA1C, CACNA1D, CACNB3, CADPS2, CALML4, CAMK2A, CAMK2D, CAMSAP3, CAPRIN2, CARHSP1, CASQ1, CASR, CAVIN1, CBS, CBX7, CCDC12, CCDC85A, CCL24, CCL28, CCL8, CCNB1, CCNF, CCP110, CDH11, CDYL, CFAP144, CFAP157, CHCHD3, CHL1, CHPT1, CIDEA, CITED1, CLCN7, CLIP3, CLYBL, CMTM7, CNN3, CNOT7, COA7, COA8, COL15A1, COL6A5, COL6A6, COMTD1, COPRS, CORO2B, COX4I1, CS, CSF2RB, CSNK1E, CTHRC1, CTSA, CUX1, CYB5D2, CYB5R5, CYP26B1, CYP2B6, CYP2F1, DAB2IP, DACT1, DALRD3, DAPK1, DBX2, DCLRE1C, DEFB123, DENND11, DEPTOR, DERL1, DGCR2, DGKD, DGKQ, DIPK1B, DIPK2B, DIS3L2, DKC1, DKK3, DLD, DLL4, DMTN, DNAJC10, DNAJC22, DPF3, DPY30, DPYSL3, DSCC1, DSG2, DSP, DTD1, DTX4, DXO, DYRK3, EBPL, ECE2, ECHDC2, EEF1B2, EFCAB14, EIF2AK2, EIF3B, EIF4EBP2, ELOA, ELP3, EMC8, EMP1, ENPP4, ENTPD4, EPB41L4B, EPHB6, EPSTI1, ERC1, ERCC4, ERG28, ERGIC1, ERN1, ETHE1, EXD3, EYA3, FAAH, FAIM, FAM13C, FAM149A, FAM170B, FAM171A2, FAM20A, FAM217A, FARSA, FAS, FBN1, FBXO28, FBXO33, FBXO9, FCMR, FGD1, FGF2, FGF23, FIBIN, FIS1, FKBP6, FLNB, FLT3LG, FNDC1, FNDC3A, FNTB, FOSL1, FOXB1, FOXE3, FOXJ2, FRMPD4, FTL, FYB2, GABRA4, GABRE, GAK, GALNT15, GAS2L3, GATC, GBE1, GDAP1, GGN, GGT1, GHSR, GIPR, GJA3, GJB3, GLP1R, GLP2R, GLS2, GMPPA, GNA11, GNA12, GNG4, GOSR1, GPD1L, GPM6B, GPR158, GRAMD1B, GRAMD2A, GRHL3, GRK3, GRK7, GRP, GRPEL2, GSPT1, GSTM1, GTF2A2, GTF2E1, GTPBP8, GZF1, H2AC11, H2BC21, HCRTR1, HCST, HEATR6, HELQ, HGH1, HHIP, HIGD1C, HIKESHI, HIRIP3, HMGCS2, HNF1B, HOXB9, HPS1, HSBP1, HSF2BP, HSPA1A, HSPA1L, HTR1A, HYAL2, ID3, IFT52, IGF2BP1, IGSF1, IKZF2, IKZF5, IL19, INO80E, INSIG2, INTS1, IPPK, IRF2, IRX5, ITFG2, ITGB4, ITGB7, ITPR2, JADE3, JAGN1, JUN, KAT7, KBTBD4, KCNA3, KCNA5, KCNAB2, KCNE1, KCNMB3, KDM6B, KHDRBS2, KIAA1143, KIAA1217, KIAA2013, KIDINS220, KIF15, KIF16B, KIF9, KIRREL2, KLHL10, KLHL18, KLHL23, KLHL36, KRTAP13-1, KTN1, LAD1, LANCL3, LCK, LCMT1, LEO1, LGALS1, LGALS12, LGR4, LIG1, LKAAEAR1, LMTK2, LRBA, LRCOL1, LRRC24, LRRC34, LRRC46, LRRC58, LSP1, LSR, LTO1, LYSMD4, MAD1L1, MAD2L1, MAFA, MAIP1, MAN1A1, MAN1C1, MAP2K2, MAP3K12, MAP3K14, MAP6, MAP7, MAPK1, MAPKAPK5, MARCHF4, MARCHF8, MARCKSL1, MARK2, MATCAP2, MATK, MAZ, MBD1, MBD5, MBP, MCM7, ME2, MED11, MED22, MED30, MED31, MEFV, MEIOB, METAP1, METRN, MFHAS1, MFNG, MFRP, MGAT1, MICU3, MID1IP1, MIEN1, MIER1, MKRN3, MLANA, MMEL1, MMRN2, MOCS1, MOSPD1, MPLKIP, MPST, MPZL3, MRNIP, MRO, MRPL23, MRPL37, MRPS14, MRPS18C, MRPS25, MRPS30, MS4A10, MTERF2, MTMR9, MXI1, MYO5C, N4BP1, NAA15, NCF2, NCOA2, NCR1, NCR3, NDUFAF3, NDUFS1, NDUFS3, NEIL1, NEIL2, NEURL1, NEURL2, NFE2L2, NFKBID, NFKBIL1, NKX2-8, NOL10, NOL6, NOS3, NPHS2, NPL, NPM2, NPNT, NPR1, NR0B1, NR2F2, NR6A1, NRBP2, NRG3, NSUN2, NT5C3B, NT5E, NTN1, NVL, ODC1, ODF4, OLFM4, OLFML1, OSBP2, OSBPL8, OSMR, OTP, P2RX4, P2RY1, PARD3, PARG, PARVG, PATE3, PAXIP1, PCBP4, PCDHAC2, PDCD6IP, PDCL3, PDGFA, PDIK1L, PDLIM1, PDLIM3, PELP1, PFKFB4, PFKM, PGS1, PHF10, PHF11, PHLDB3, PICK1, PIK3CD, PIK3R5, PLEKHM1, PLPPR3, PLXNB2, PLXNC1, PNLDC1, PNN, POU6F1, PPAN, PPIL6, PPP1R13B, PPP2R5A, PRELID2, PRF1, PRKG1, PRKN, PRMT6, PRMT7, PRR15L, PRRT1B, PRSS2, PRSS23, PTMS, PYGB, QRFP, QRICH2, R3HDM1, RAB19, RAB29, RAB38, RAB5A, RABEP1, RABGGTA, RABL3, RAF1, RALB, RANBP3L, RAP2A, RAPGEF3, RARB, RASA2, RASGEF1C, RASGRF1, RBM26, RBM3, RC3H1, REN, RHBDL2, RHOBTB1, RHOC, RHOF, RIOX1, RIOX2, RNF169, RPL7A, RPL7L1, RPS6KA2, RRAGD, RRM2B, RRP1B, RUBCNL, RUFY2, RUNDC1, S100A16, SAYSD1, SBK2, SBNO2, SCAMP2, SCCPDH, SEC62, SEL1L3, SEMA4A, SEMA4D, SEMA4G, SEMA6B, SERBP1, SERINC5, SERPINA10, SERPINE1, SERPINF1, SERPING1, SH2D3A, SHISA3, SHISA9, SIRT5, SLC12A2, SLC12A8, SLC16A1, SLC22A23, SLC25A15, SLC25A28, SLC25A38, SLC25A51, SLC33A2, SLC35A1, SLC35B3, SLC35D4, SLC35F6, SLC36A1, SLC38A4, SLC43A3, SLC51B, SLC5A2, SLC6A4, SLC7A6OS, SLCO4C1, SMAP1, SMCP, SMG9, SMPD2, SMU1, SNCA, SNCG, SNRK, SNRNP35, SNRPB2, SNW1, SOCS1, SOCS4, SP110, SPAG4, SPNS3, SPO11, SPOCD1, SPRED3, SPSB1, SRD5A1, SRSF6, SSH2, ST6GALNAC5, STAMBP, STEAP4, STK3, STX4, STX5, SUGCT, SUGP2, SUMO2, SUV39H1, SYT13, SYT6, SYTL2, TAF4, TAGAP, TANC1, TARBP2, TARDBP, TASOR2, TBC1D15, TCAIM, TCF3, TCF7, TCFL5, TCL1A, TCN2, TESK2, TEX36, TFDP1, THEM6, THOC2, TIGD2, TIMM23, TLK2, TM2D1, TMEM120B, TMEM131L, TMEM14A, TMEM167B, TMEM170B, TMEM175, TMEM185B, TMEM208, TMEM215, TMEM235, TMEM97, TMOD3, TMTC2, TOR2A, TP53I13, TPD52L2, TRH, TRIAP1, TRIM15, TRIM39, TRPV3, TRPV6, TSPAN33, TSPAN5, TSSK1B, TST, TTC19, TTC23L, TTC24, TTC32, TTLL5, TTLL8, TTPAL, TUB, TUBB4B, TXNDC17, TYW5, UBASH3B, UBE2D4, UBE2K, UBE2Q1, UBE2Q2, UBL5, UCKL1, UCN3, USP10, USP19, UTP23, VEPH1, VGLL4, VIPR2, VPS37A, WDHD1, WDR87, WHR1, WNT11, WSB2, XKR4, YBX2, ZC2HC1A, ZDHHC15, ZFAND1, ZNF197, ZNF248, ZNF304, ZNF451, ZNF688, ZNF784, ZPR1, ZSCAN26, ZSWIM7, ZSWIM9, ZZEF1, ZZZ3

Column: 41467_2020_18508_MOESM11_ESM.xlsx-GV_FIGLA-Unnamed_2
Caption: they translocate into the nucleus at the early 1-cell stage in mice39 and the 4-to-**8**  Supplementary Data 8
Genes (776): AAAS, ABCC4, ABCC5, ABCG2, ABHD15, ABL2, ABLIM1, ABR, ACADSB, ACE, ACLY, ACSL5, ACSS1, ACTA2, ADAM12, ADAMTS17, ADCK2, ADCY9, ADCYAP1R1, ADGRG6, ADH5, ADNP2, ADORA2B, ADPRS, AGXT2, AIFM3, AIG1, AK4, AKIRIN2, ALG3, ALKBH7, ALPK2, ALPL, AMACR, AMIGO1, ANXA3, ANXA7, ANXA8, ANXA8L1, AP1S1, AP2M1, AP3M2, AP4M1, API5, APOBEC1, AQP4, ARF3, ARHGAP5, ARHGEF38, ARIH1, ARK2N, ARL2, ARL4A, ARL8B, ARL9, ARMC6, ARMC7, ARSI, ART5, AS3MT, ASTL, ASXL2, ATAD3A, ATAT1, ATG16L2, ATP10D, ATP11A, ATP13A5, ATP5MC2, AURKAIP1, AVL9, AVPR1B, AZGP1, B4GALNT4, B4GALT3, B4GALT7, BACE2, BACH1, BAG2, BAG3, BANF2, BANK1, BARX2, BCO1, BLTP3A, BNC2, BOLL, BRAF, BST1, BTBD16, BUB1B, C14orf132, C17orf100, C18orf32, C1QBP, C1QL3, C1RL, C1S, C1orf146, C2orf42, C8orf33, C8orf82, CABP5, CACNA1C, CACNA1D, CACNB3, CADPS2, CALML4, CAMK2A, CAMP, CAMSAP3, CAPRIN2, CARHSP1, CASQ1, CASR, CAVIN1, CBR1, CBS, CBX7, CCDC12, CCDC3, CCDC85A, CCL24, CCL28, CCL8, CCNB1, CCNF, CCP110, CDH11, CDYL, CEACAM18, CFAP144, CFAP157, CHCHD3, CHL1, CHPT1, CHURC1-FNTB, CIDEA, CITED1, CLCN7, CLCNKA, CLCNKB, CLIP3, CLYBL, CMTM7, CNN3, CNOT7, COA7, COA8, COL15A1, COL6A5, COL6A6, COMTD1, COPRS, CORO2B, COX4I1, COX8C, CSF2RB, CSNK1E, CTHRC1, CTSA, CUX1, CYB5D2, CYB5R5, CYP26B1, CYP2B6, CYP2F1, DAB2IP, DACT1, DALRD3, DAPK1, DBX2, DCAF12L2, DCLRE1C, DEFB123, DENND11, DEPTOR, DERL1, DGCR2, DGKD, DGKQ, DIPK1B, DIPK2B, DIS3L2, DKC1, DKK3, DLD, DLL4, DMTN, DNAJC10, DNAJC22, DPF3, DPY30, DPYSL3, DSCC1, DSG2, DSP, DTD1, DTD2, DTX4, DXO, DYRK3, EBPL, ECHDC2, EEF1AKMT4, EEF1B2, EFCAB14, EIF2AK2, EIF3B, EIF4EBP2, ELOA, ELP3, EMC8, EMP1, ENPP4, ENTPD4, EPB41L4B, EPHB6, EPSTI1, ERC1, ERCC4, ERG28, ERGIC1, ERN1, ETHE1, EXD3, EYA3, FAAH, FAIM, FAM13C, FAM149A, FAM170B, FAM171A2, FAM20A, FAM217A, FAM47E, FAM47E-STBD1, FARSA, FAS, FBN1, FBXO28, FBXO33, FBXO9, FCMR, FGD1, FGF2, FGF23, FIBIN, FIS1, FKBP6, FLNB, FLT3LG, FNDC1, FNDC3A, FNTB, FOSL1, FOXB1, FOXE3, FOXJ2, FRMPD4, FTL, FYB2, GABRA4, GABRE, GAK, GALNT15, GARIN5B, GAS2L3, GATC, GBE1, GDAP1, GGN, GGT1, GGTLC1, GGTLC2, GGTLC3, GHSR, GIPR, GJA3, GJB3, GLP1R, GLP2R, GLS2, GMPPA, GNA11, GNA12, GNG4, GOSR1, GPD1L, GPM6B, GPR158, GRAMD1B, GRAMD2A, GRHL3, GRK3, GRK7, GRP, GRPEL2, GSPT1, GSTM2, GSTM4, GSTM5, GTF2A2, GTF2E1, GTPBP8, GZF1, HCRTR1, HCST, HEATR6, HELQ, HGH1, HHIP, HIGD1C, HIKESHI, HIRIP3, HMGCS2, HNF1B, HOXB9, HPS1, HSBP1, HSF2BP, HSPA1A, HSPA1B, HSPA1L, HYAL2, ID3, IFT52, IGF2BP1, IKZF2, IKZF5, IL19, IL3RA, INO80E, INSIG2, INTS1, IPPK, IRF2, IRX5, ITFG2, ITGB4, ITGB7, ITPR2, JADE3, JAGN1, JUN, KAT7, KBTBD4, KCNA3, KCNA5, KCNAB2, KCNE1, KCNMB3, KDM6B, KHDRBS2, KIAA1143, KIAA1217, KIAA2013, KIDINS220, KIF15, KIF9, KIRREL2, KLHL10, KLHL18, KLHL36, KRTAP4-12, KRTAP4-6, KRTAP4-7, KTN1, LAD1, LAIR1, LANCL3, LCK, LCMT1, LEO1, LGALS1, LGALS12, LGR4, LIG1, LKAAEAR1, LMTK2, LOC102723475, LOC102724560, LRBA, LRCOL1, LRRC24, LRRC34, LRRC46, LRRC58, LSP1, LSR, LST1, LYSMD4, MACIR, MAD1L1, MAD2L1, MAFA, MAIP1, MAN1A1, MAN1C1, MAP2K2, MAP3K12, MAP3K14, MAP6, MAP7, MAPK1, MAPKAPK5, MARCHF4, MARCHF8, MARCKSL1, MARK2, MATCAP2, MATK, MAZ, MBD1, MBD5, MBP, MCM7, ME2, MED11, MED22, MED30, MED31, MEFV, MEIOB, METAP1, METRN, MFHAS1, MFNG, MFRP, MGAT1, MICU3, MID1IP1, MIEN1, MIER1, MISO1, MKRN3, MMEL1, MMRN2, MOCS1, MOSPD1, MPLKIP, MPST, MPZL3, MRNIP, MRO, MRPL23, MRPL37, MRPS14, MRPS18C, MRPS25, MRPS30, MS4A10, MTERF2, MXI1, MYO5C, N4BP1, NAA15, NCF2, NCOA2, NCR1, NCR3, NDUFAF3, NDUFS1, NDUFS3, NEIL1, NEIL2, NEURL1, NEURL2, NFE2L2, NFKBID, NFKBIL1, NICOL1, NKX2-8, NMNAT3, NOL10, NOL6, NOS3, NPHS2, NPL, NPM2, NPNT, NPR1, NR0B1, NR2F2, NR6A1, NRBP2, NRG3, NSUN2, NT5C3B, NT5E, NTN1, NVL, ODC1, OLFM4, OLFML1, OSBP2, OSBPL8, OSMR, OTP, P2RX4, P2RY1, PALS2, PARD3, PARG, PARVG, PATE3, PAXIP1, PCBP4, PCDHAC2, PDCL3, PDGFA, PDIK1L, PDLIM1, PDLIM3, PELP1, PFKFB4, PFKM, PGS1, PHF10, PHF11, PHLDB3, PICK1, PIK3CD, PIK3R5, PLEKHM1, PLPPR3, PLXNB2, PLXNC1, PNLDC1, PNN, PPAN, PPAN-P2RY11, PPIL6, PPP1R13B, PPP2R5A, PRELID2, PRF1, PRKG1, PRKN, PRMT6, PRMT7, PRR15L, PRRT1B, PRSS1, PRSS2, PRSS23, PRSS3, PTGES3L, PXMP4, PYGB, QRFP, QRICH2, R3HDM1, RAB19, RAB29, RAB38, RAB5A, RABEP1, RABGGTA, RABL3, RAF1, RALB, RANBP3L, RAP2A, RAPGEF3, RARB, RASA2, RASGEF1C, RASGRF1, RBM26, RBM3, RC3H1, REN, RHBDL2, RHOBTB1, RHOC, RHOF, RIOX1, RIOX2, RIPPLY3, RNF169, RPL7A, RPL7L1, RPS3, RPS6KA2, RRAGD, RRM2B, RRP1B, RUBCNL, RUFY2, RUNDC1, S100A16, SAYSD1, SBK2, SBNO2, SCAMP2, SCCPDH, SEC62, SEL1L3, SEMA4A, SEMA4D, SEMA4G, SERBP1, SERINC5, SERPINA10, SERPINE1, SERPINF1, SERPING1, SFTPD, SH2D3A, SHISA3, SHISA9, SIGLEC14, SIGLEC5, SIRT5, SLC12A2, SLC12A8, SLC16A1, SLC22A23, SLC25A15, SLC25A28, SLC25A38, SLC25A51, SLC25A52, SLC33A2, SLC35A1, SLC35B3, SLC35D4, SLC35F6, SLC36A1, SLC38A4, SLC43A3, SLC51B, SLC5A2, SLC6A4, SLC7A6OS, SLCO4C1, SMAP1, SMCP, SMG9, SMPD2, SMU1, SNCA, SNCG, SNRK, SNRNP35, SNRPB2, SNW1, SOCS1, SOCS4, SP110, SPAG4, SPMIP2, SPNS3, SPO11, SPOCD1, SPRED3, SPSB1, SRD5A1, SRSF6, SSH2, ST6GALNAC5, STAMBP, STEAP4, STK3, STX4, STX5, STYXL2, SUGCT, SUGP2, SULT1C4, SUMO4, SUV39H1, SVIP, SYT13, SYT6, SYTL2, TAF4, TAGAP, TANC1, TARBP2, TARDBP, TASOR2, TBC1D15, TCAIM, TCF3, TCF7, TCFL5, TCL1A, TCL1B, TCN2, TESK2, TEX19, TEX36, TFDP1, THEM6, THOC2, TIGD2, TIMM23, TLK2, TM2D1, TMEM120B, TMEM131L, TMEM14A, TMEM167B, TMEM170B, TMEM175, TMEM185B, TMEM208, TMEM215, TMEM235, TMEM97, TMOD3, TMTC2, TOR2A, TP53I13, TPD52L2, TPTEP2-CSNK1E, TRH, TRIM15, TRIM39, TRPV3, TRPV6, TSPAN33, TSPAN5, TSSK1B, TST, TTC19, TTC23L, TTC24, TTC32, TTLL8, TTPAL, TUB, TUBB4B, TXNDC17, TYW5, UBASH3B, UBD, UBE2D4, UBE2K, UBE2Q1, UBE2Q2, UBL5, UCKL1, UCN3, UQCC6, USP10, USP19, UTP23, VEPH1, VGLL4, VIPR2, VPS37A, VSIG10, WDHD1, WDR87, WHR1, WNT11, XKR4, YBX2, ZC2HC1A, ZDHHC15, ZFAND1, ZFP92, ZNF197, ZNF248, ZNF304, ZNF451, ZNF784, ZPR1, ZSCAN26, ZSWIM7, ZSWIM9, ZZEF1, ZZZ3

Column: 41467_2020_18508_MOESM11_ESM.xlsx-GV_FIGLA-Unnamed_3
Caption: they translocate into the nucleus at the early 1-cell stage in mice39 and the 4-to-**8**  Supplementary Data 8
Genes (775): AAAS, ABCC4, ABCC5, ABCG2, ABHD15, ABL2, ABLIM1, ABR, ACADSB, ACE, ACLY, ACSL5, ACSS1, ACTA2, ADAM12, ADAMTS17, ADCK2, ADCY9, ADCYAP1R1, ADGRG6, ADH5, ADNP2, ADORA2B, ADPRS, AGXT2, AIFM3, AIG1, AK4, AKIRIN2, ALG3, ALKBH7, ALPK2, ALPL, AMACR, AMIGO1, ANXA3, ANXA7, ANXA8, ANXA8L1, AP1S1, AP2M1, AP3M2, AP4M1, API5, APOBEC1, AQP4, ARF3, ARHGAP5, ARHGEF38, ARIH1, ARK2N, ARL2, ARL4A, ARL8B, ARL9, ARMC6, ARMC7, ARSI, ART5, AS3MT, ASTL, ASXL2, ATAD3A, ATAT1, ATG16L2, ATP10D, ATP11A, ATP13A5, ATP5MC2, AURKAIP1, AVL9, AVPR1B, AZGP1, B4GALNT4, B4GALT3, B4GALT7, BACE2, BACH1, BAG2, BAG3, BANF2, BANK1, BARX2, BCO1, BLTP3A, BNC2, BOLL, BRAF, BST1, BTBD16, BUB1B, BUB1B-PAK6, C14orf132, C17orf100, C18orf32, C1QBP, C1QL3, C1RL, C1S, C1orf146, C2orf42, C8orf33, C8orf82, CABP5, CACNA1C, CACNA1D, CACNB3, CADPS2, CALML4, CAMK2A, CAMP, CAMSAP3, CAPRIN2, CARHSP1, CASQ1, CASR, CAVIN1, CBR1, CBS, CBX7, CCDC12, CCDC3, CCDC85A, CCL24, CCL28, CCL8, CCNB1, CCNF, CCP110, CDH11, CDYL, CEACAM18, CFAP144, CFAP157, CHCHD3, CHL1, CHPT1, CHURC1-FNTB, CIDEA, CITED1, CLCN7, CLCNKA, CLCNKB, CLIP3, CLYBL, CMTM7, CNN3, CNOT7, COA7, COA8, COL15A1, COL6A5, COL6A6, COMTD1, COPRS, CORO2B, COX4I1, COX8C, CSF2RB, CSNK1E, CTHRC1, CTSA, CUX1, CYB5D2, CYB5R5, CYP26B1, CYP2B6, CYP2F1, DAB2IP, DACT1, DALRD3, DAPK1, DBX2, DCAF12L2, DCLRE1C, DEFB123, DENND11, DEPTOR, DERL1, DGCR2, DGKD, DGKQ, DIPK1B, DIPK2B, DIS3L2, DKC1, DKK3, DLD, DLL4, DMTN, DNAJC10, DNAJC22, DPF3, DPY30, DPYSL3, DSCC1, DSG2, DSP, DTD1, DTD2, DTX4, DXO, DYRK3, EBPL, ECHDC2, EEF1AKMT4, EEF1B2, EFCAB14, EIF2AK2, EIF3B, EIF4EBP2, ELOA, ELP3, EMC8, EMP1, ENPP4, ENTPD4, EPB41L4B, EPHB6, EPSTI1, ERC1, ERCC4, ERG28, ERGIC1, ERN1, ETHE1, EXD3, EYA3, FAAH, FAIM, FAM13C, FAM149A, FAM170B, FAM171A2, FAM20A, FAM217A, FAM47E, FAM47E-STBD1, FARSA, FAS, FBN1, FBXO28, FBXO33, FBXO9, FCMR, FGD1, FGF2, FGF23, FIBIN, FIS1, FKBP6, FLNB, FLT3LG, FNDC1, FNDC3A, FNTB, FOSL1, FOXB1, FOXE3, FOXJ2, FRMPD4, FTL, FYB2, GABRA4, GABRE, GAK, GALNT15, GARIN5B, GAS2L3, GATC, GBE1, GDAP1, GGN, GGT1, GGTLC1, GGTLC2, GGTLC3, GHSR, GIPR, GJA3, GJB3, GLP1R, GLP2R, GLS2, GMPPA, GNA11, GNA12, GNG4, GOSR1, GPD1L, GPM6B, GPR158, GRAMD1B, GRAMD2A, GRHL3, GRK3, GRK7, GRP, GRPEL2, GSPT1, GSTM2, GSTM4, GSTM5, GTF2A2, GTF2E1, GTPBP8, GZF1, HCRTR1, HCST, HEATR6, HELQ, HGH1, HHIP, HIGD1C, HIKESHI, HIRIP3, HMGCS2, HNF1B, HOXB9, HPS1, HSBP1, HSF2BP, HSPA1A, HSPA1B, HSPA1L, HYAL2, ID3, IFT52, IGF2BP1, IKZF2, IKZF5, IL19, IL3RA, INO80E, INSIG2, INTS1, IPPK, IRF2, IRX5, ITFG2, ITGB4, ITGB7, ITPR2, JADE3, JAGN1, JUN, KAT7, KBTBD4, KCNA3, KCNA5, KCNAB2, KCNE1, KCNMB3, KDM6B, KHDRBS2, KIAA1143, KIAA1217, KIAA2013, KIDINS220, KIF15, KIF9, KIRREL2, KLHL10, KLHL18, KLHL23, KLHL36, KRTAP4-12, KRTAP4-6, KRTAP4-7, KTN1, LAD1, LAIR1, LANCL3, LCK, LCMT1, LEO1, LGALS1, LGALS12, LGR4, LIG1, LKAAEAR1, LMTK2, LOC102723475, LOC102724197, LRBA, LRCOL1, LRRC24, LRRC34, LRRC46, LRRC58, LSP1, LSR, LST1, LYSMD4, MACIR, MAD1L1, MAD2L1, MAFA, MAIP1, MAN1A1, MAN1C1, MAP2K2, MAP3K12, MAP3K14, MAP6, MAP7, MAPK1, MAPKAPK5, MARCHF4, MARCHF8, MARCKSL1, MARK2, MATCAP2, MATK, MAZ, MBD1, MBD5, MBP, MCM7, ME2, MED11, MED22, MED30, MED31, MEFV, MEIOB, METAP1, METRN, MFHAS1, MFNG, MFRP, MGAT1, MICU3, MID1IP1, MIEN1, MIER1, MISO1, MKRN3, MMEL1, MMRN2, MOCS1, MOSPD1, MPLKIP, MPST, MPZL3, MRNIP, MRO, MRPL23, MRPL37, MRPS14, MRPS18C, MRPS25, MRPS30, MS4A10, MTERF2, MXI1, MYO5C, N4BP1, NAA15, NCF2, NCOA2, NCR1, NCR3, NDUFAF3, NDUFS1, NDUFS3, NEIL1, NEIL2, NEURL1, NEURL2, NFE2L2, NFKBID, NFKBIL1, NICOL1, NKX2-8, NMNAT3, NOL10, NOL6, NOS3, NPHS2, NPL, NPM2, NPNT, NPR1, NR0B1, NR2F2, NR6A1, NRBP2, NRG3, NSUN2, NT5C3B, NT5E, NTN1, NVL, ODC1, OLFM4, OLFML1, OSBP2, OSBPL8, OSMR, OTP, P2RX4, P2RY1, PARD3, PARG, PARVG, PATE3, PAXIP1, PCBP4, PCDHAC2, PDCL3, PDGFA, PDIK1L, PDLIM1, PDLIM3, PELP1, PFKFB4, PFKM, PGS1, PHF10, PHF11, PHLDB3, PICK1, PIK3CD, PIK3R5, PLEKHM1, PLPPR3, PLXNB2, PLXNC1, PNLDC1, PNN, PPAN, PPAN-P2RY11, PPIL6, PPP1R13B, PPP2R5A, PRELID2, PRF1, PRKG1, PRKN, PRMT6, PRMT7, PRR15L, PRRT1B, PRSS1, PRSS2, PRSS23, PRSS3, PTGES3L, PXMP4, PYGB, QRFP, QRICH2, R3HDM1, RAB19, RAB29, RAB38, RAB5A, RABEP1, RABGGTA, RABL3, RAF1, RALB, RANBP3L, RAP2A, RAPGEF3, RARB, RASA2, RASGEF1C, RASGRF1, RBM26, RBM3, RC3H1, REN, RHBDL2, RHOBTB1, RHOC, RHOF, RIOX1, RIOX2, RIPPLY3, RNF169, RPL7A, RPL7L1, RPS3, RPS6KA2, RRAGD, RRM2B, RRP1B, RUBCNL, RUFY2, RUNDC1, S100A16, SAYSD1, SBK2, SBNO2, SCAMP2, SCCPDH, SEC62, SEL1L3, SEMA4A, SEMA4D, SEMA4G, SERBP1, SERINC5, SERPINA10, SERPINE1, SERPINF1, SERPING1, SFTPD, SH2D3A, SHISA3, SHISA9, SIGLEC14, SIGLEC5, SIRT5, SLC12A2, SLC12A8, SLC16A1, SLC22A23, SLC25A15, SLC25A28, SLC25A38, SLC25A51, SLC25A52, SLC33A2, SLC35A1, SLC35B3, SLC35D4, SLC35F6, SLC36A1, SLC38A4, SLC43A3, SLC51B, SLC5A2, SLC6A4, SLC7A6OS, SLCO4C1, SMAP1, SMCP, SMG9, SMPD2, SMU1, SNCA, SNCG, SNRK, SNRNP35, SNRPB2, SNW1, SOCS1, SOCS4, SP110, SPAG4, SPMIP2, SPNS3, SPO11, SPOCD1, SPRED3, SPSB1, SRD5A1, SRSF6, SSH2, ST6GALNAC5, STAMBP, STEAP4, STK3, STX4, STX5, SUGCT, SUGP2, SULT1C4, SUMO4, SUV39H1, SVIP, SYT13, SYT6, SYTL2, TAF4, TAGAP, TANC1, TARBP2, TARDBP, TASOR2, TBC1D15, TCAIM, TCF3, TCF7, TCFL5, TCL1A, TCL1B, TCN2, TESK2, TEX19, TEX36, TFDP1, THEM6, THOC2, TIGD2, TIMM23, TLK2, TM2D1, TMEM120B, TMEM131L, TMEM14A, TMEM167B, TMEM170B, TMEM175, TMEM185B, TMEM208, TMEM215, TMEM235, TMEM97, TMOD3, TMTC2, TOR2A, TP53I13, TPD52L2, TPTEP2-CSNK1E, TRH, TRIM15, TRIM39, TRPV3, TRPV6, TSPAN33, TSPAN5, TSSK1B, TST, TTC19, TTC23L, TTC24, TTC32, TTLL8, TTPAL, TUB, TUBB4B, TXNDC17, TYW5, UBASH3B, UBD, UBE2D4, UBE2K, UBE2Q1, UBE2Q2, UBL5, UCKL1, UCN3, UQCC6, USP10, USP19, UTP23, VEPH1, VGLL4, VIPR2, VPS37A, VSIG10, WDHD1, WDR87, WHR1, WNT11, XKR4, YBX2, ZC2HC1A, ZDHHC15, ZFAND1, ZFP92, ZNF197, ZNF248, ZNF304, ZNF451, ZNF784, ZPR1, ZSCAN26, ZSWIM7, ZSWIM9, ZZEF1
